Gene lists read by software from the paper's tables and supplementary files (Rummagene). Names were converted to human gene symbols, whatever the organism studied; row order is not kept.

Genes (655): IL23A, TUBB3, TREM1, GPR183, PDGFD, RELB, SYTL1, TNFRSF8, SH3BP2, CSPG5, BMP15, CMA1, MARCO, VAV2, TGFBR1, CXCL10, SOS2, TNFRSF18, IFNGR1, MAPK3, JUN, IL31RA, IFNB1, AZGP1, HLA-E, THRA, FGFRL1, TXK, IL12RB1, CMTM3, S100A5, NR4A3, CCL3L1, SERPIND1, FOS, EED, C5AR1, HFE, HLA-F, IL5RA, KL, RXFP2, SNRK, LIG1, NOTCH2, CIITA, IL1RN, IFNW1, IFNAR1, S100A9, TANK, LILRB2, CD81, TAP1, TNFRSF11A, DOCK2, TPT1, ICAM2, LHB, NCK1, GFAP, LTB4R2, DCD, MIF, LRSAM1, CORT, RELA, GDF11, PSMB10, PRLR, TARBP2, PPP3CB, PRKCA, C2, NFYB, PLXND1, PGRMC2, ICAM1, BMP10, LEP, HSPA1A, ESRRA, CMTM4, TNFSF14, RBP7, PTGFR, RFX1, TRPC4AP, CCRL2, INHBC, TNFAIP3, IGSF6, PSMD3, PSMD2, BMP1, CCR5, PDGFA, PIK3R2, RAC2, CALR, MYH9, CTSB, CXCR2, HGF, NPPA, CALCB, IFNA21, GSK3B, IRF9, BRD8, PI3, PIK3CA, APLN, EBI3, SDC4, HLA-DOA, UNC93B1, HRH2, CBL, FABP7, RNASEL, TBK1, UBR1, MAP2K2, ACKR4, PSME3, NCOA6, PTGER4, CCL24, APOBEC3A, PSMD6, BECN1, ANGPTL1, OSTN, CSF2RB, FCER1G, S1PR4, CEBPB, SEMA4A, IL10RB, MALT1, BCL2, CSF1R, TAPBP, TGFB1, RARG, TXLNA, VDR, AKT1, CCL22, TNFSF15, CD96, POU2F2, IFI30, HLA-DMB, OASL, FCN1, TRAF2, TK2, CSRP1, PLAU, AIM2, CSH2, LCN6, S100G, TNF, AP3B1, PRKCB, ARHGDIB, HDAC9, TAPBPL, CSF2RA, TOR2A, FGFR3, MAP4K2, PSMC1, CACYBP, PAK4, IRAG2, CX3CR1, HLA-DQA1, LAT2, TNFSF10, GPR65, CNIH1, C3AR1, LCP2, RFXAP, RETN, HSPA4, IFITM3, AHNAK, NOD2, AKT2, HCK, RBP2, SHC1, PLXNB1, PTX3, IRF1, LTBR, CCL3, HLA-DQB1, MADCAM1, B2M, HSPA8, MX1, IFNGR2, CD74, SYK, EDN3, TYMP, ANGPTL3, TSHR, TCF12, NUDT6, NR5A1, APOA2, CCR3, LYN, MICB, SOCS1, ITGB2, CLEC7A, NR2C1, ACIN1, SLA2, PSMC4, PSME2, S100A8, ALB, TNFRSF4, SCIN, IKBKB, IREB2, ZC3HAV1, BPI, DHX58, NODAL, TREM2, HSPA6, RXFP3, NAMPT, MR1, PRKRA, CDK4, NR2F6, AGER, CANX, MAP4K1, MAP3K14, SPP1, PSMD11, FTH1, LGR4, RABEP2, RFXANK, GHRL, WFIKKN1, CD1A, S100A6, FCGR3A, HMOX1, HLA-DMA, BST2, MSR1, IL13RA1, SLC11A1, NR3C1, HELLS, GCGR, RAC1, PIK3CG, RABEP1, GMFG, PLXNB2, HCST, FGF13, NLRX1, PSMC5, NR1H3, HDAC4, ULBP2, C3, NR2C2, FGFR1, HLA-DRB1, CMTM6, NFAT5, UBE2N, ANGPT4, FCGR3B, THBS1, IFNA14, SOS1, SORT1, CDK6, HLA-B, RAF1, LILRB3, GDF5, PTGS2, RPS19, AEN, PSMD14, AIMP1, APOBEC3C, CRLF3, GNRHR, MDK, FAM3C, CD1C, KRAS, S100A12, CHGA, JUND, FAM3D, HDAC5, PSMC6, IL15, IL36R, VIPR2, PTPRC, HLA-DRB5, IGF1R, ACVR1B, FPR2, HSP90AB1, TLR7, CD48, NRAS, PIK3R1, NFIL3, S100A13, CTSS, GDF7, IFITM2, DEFB132, SEMA3G, PSMD1, SBDS, LEAP2, IKBKG, APOA1, OXTR, NOD1, FCGRT, DEFB108B, YTHDF2, ZC3HAV1L, MAPK8, TRIM22, HLA-C, S100A10, CXCL11, ADRM1, TYROBP, MLNR, OPRD1, CHP2, NFKBIA, PML, KAT8, CD83, CD320, CSF3, LCNL1, TEC, LRP1, CXCL16, OAS1, PLXNA3, ANGPTL7, ROBO1, RLN3, LDB1, SP1, SEMA6B, PSMD8, NRTN, ZYX, PTK2B, CDC42, NFKBIE, RARA, HLA-DQA2, IL31, PSMD5, TRH, RFX5, GTPBP1, IGF2R, ACVRL1, HLA-DPA1, CCR2, OSM, ACTA1, OGN, S100A11, IRF3, IFI6, HSPA1L, OGFR, CRABP1, LY75, IL27RA, PSMD13, PSMB8, PPARD, SSTR2, HMGB1, BCL3, LY86, ISG20L2, REG3G, LMBR1, CHUK, SDC2, LYZ, AGRP, CTSW, ILK, FCAR, UMODL1, COLEC12, TNFSF13, ARAF, PRELID1, SOCS5, PSMD4, SP2, NFKB1, FCGR1A, PSME1, TMSB4X, RAB3D, MPO, ANXA11, ADIPOR1, CSF3R, DEFB118, JAG1, IL2RG, CD209, FGF1, PTPN6, CYBB, IL1R1, ZBTB16, S100B, HLA-DPB1, PTAFR, FCGR2B, NFATC3, PTGDR2, C5, CCL23, JAK2, CD79B, IFNK, DPP8, ELF4, NR0B2, MAP3K7, CSK, INHA, PLSCR1, CD4, IFNAR2, DEFA4, UCN, PSMC3, INSL6, FGF11, SRC, GDF9, ERAP1, DCK, NFKBIZ, IL17RC, IL17RE, CD86, CAMP, PAK6, CD1E, DDX17, SECTM1, GNRH2, IFNA4, SART1, KIRREL3, TLR2, PIK3R5, S100P, IRF7, HLA-DRA, IL4R, FPR1, RXRB, PPP3CA, VIM, HLA-A, ULBP1, NFYA, MPL, IL17RA, IK, BMP4, GLMN, OSGIN1, IL17D, RAC3, NR1H2, MCHR2, CMKLR1, OPRL1, FGR, VEGFB, PCSK1, BID, EREG, CALCA, CELA1, ELP1, HBEGF, GDF15, CREB1, SEMA3F, ERAP2, FYB1, AVPR2, NCF4, LST1, PLTP, IL22RA2, IL10RA, FAS, PTGER2, CD1D, MICA, PSMD10, SKIC2, UBXN1, LIG3, RXRA, HCLS1, TLR8, BLNK, SPI1, ADM, BST1, CCL26, IL10, RASGRP4, IL20RA, IL9R, RASGRP3, TNFSF13B, LTBP4, TNFSF8, ANGPTL6, PPP3R1, OPRM1, ELAVL1, PSMC2, PAK2, PDF, HDGF, PIK3CD, TAP2, GALR3, CD244, OXT, BNIP3, NFKBIB, ISG15, TIE1, ECD, NR1D1, BMP8A, MAFB, BCL10, TACR1, TLR4, MUC4, IRF5, ANXA6, TYK2, HTR3B, GMFB, GRN, VAV1, SEMA5B, BPHL, HSP90AA1, MIA3, FCN2, BRAF, IRF8, TNFRSF10B, NR1D2, CASP3, VIPR1, NFAM1, NOX1, PTGER1, AQP9, CCR1, PRLH, PLAUR, CST7, IL27, SLC29A3, IL11RA, NENF, ULBP3, IL1R2, GPR33, TNFSF12, HRAS, LANCL1, MAPK1, SEMA4G, HLA-G, AREG, GRB2, MAP2K1, RHOA, PSMD7, PSPN, WAS, FURIN, TNFRSF12A, HSPA1B, CD14, PTPN11, IL6R, DEFB106B, ADM2, TNFRSF1B, CD1B, RARB, MAVS, LTB4R, NR2E3, PAK1, PPP4C, NR4A1, PTGDS, TLR1, PREX1, LMBR1L, CYSLTR1, ITGAL, MX2
Column: CAM4-11-3364-s001.xlsx-Table_S1-Table_S1_Genes_in_the_turquoise_module
Caption: Using the hclust function, TCGA‐AB‐2987 was identified as an outlier and was excluded (Figure **S1**)  Table S1 Table S2  Click here for additional data file

Genes (11): CALR, CDK6, THBS1, CSF3R, PSMD3, CANX, OGFR, PTPN6, PSMC4, MPO, BST2
Column: CAM4-11-3364-s001.xlsx-Table_S2-Table_S2_In_the_turquoise_module_11_genes_associated_with_prognosis
Caption: Using the hclust function, TCGA‐AB‐2987 was identified as an outlier and was excluded (Figure **S1**)  Table S1 Table S2  Click here for additional data file

Paper: PMC9468431
